Paper: PMC10848526
Gene lists read by software from the paper's tables and supplementary files (Rummagene). Names were converted to human gene symbols, whatever the organism studied; row order is not kept.

Column: 13059_2024_3172_MOESM1_ESM.xlsx-Table_S3-Table_S3_GSEA_NES_discovery_cohort_genes_ranked_by_absolute_fold_change_promotor_defined_as_-_1kb_from_transcription_start_site; 13059_2024_3172_MOESM1_ESM.xlsx-Table_S4-Table_S4_GSEA_FDR_discovery_cohort_genes_ranked_by_absolute_fold_change_promotor_defined_as_-_1kb_from_transcription_start_site; 13059_2024_3172_MOESM1_ESM.xlsx-Table_S5-Table_S5_GSEA_NES_validationcohort_genes_ranked_by_absolute_fold_change_promotor_defined_as_-_1kb_from_transcription_start_site; 13059_2024_3172_MOESM1_ESM.xlsx-Table_S6-Table_S6_GSEA_FDR_validation_cohort_genes_ranked_by_absolute_fold_change_promotor_defined_as_-_1kb_from_transcription_start_site; 13059_2024_3172_MOESM1_ESM.xlsx-Table_S8-Table_S8_GSEA_NES_discovery_cohort_genes_ranked_and_weighted_by_fold_change_promotor_defined_as_-_1kb_from_transcription_start_site; and 5 more
Genes (784): ADA2 AEBP2 AFF1 AFF4 AGO1 AGO2 AHR AHRR AMH APC APOBEC3B AR ARID1A ARID1B ARID2 ARID3A ARID3B ARNT ARRB1 ASCL1 ASCL2 ASH2L ATF1 ATF2 ATF3 ATF4 ATF7 ATRX BACH1 BACH2 BAHD1 BANP BAP1 BATF BATF3 BCL11A BCL11B BCL3 BCL6 BCLAF1 BDP1 BHLHE40 BICRA BMAL1 BMI1 BPTF BRCA1 BRD1 BRD2 BRD3 BRD4 BRD7 BRD9 BRF1 BRF2 BRPF3 CASP8AP2 CASZ1 CBFA2T3 CBFB CBX1 CBX2 CBX3 CBX5 CBX6 CBX7 CBX8 CCAR2 CCND2 CDC5L CDK12 CDK2 CDK7 CDK8 CDK9 CDKN1B CDX2 CEBPA CEBPB CEBPD CEBPG CEBPZ CENPA CHAF1B CHAMP1 CHD1 CHD2 CHD4 CHD7 CHD8 CIITA CLOCK CNOT3 COBLL1 CPSF3 CREB1 CREBBP CREM CSHL1 CTBP1 CTBP2 CTCF CTCFL CTNNB1 CUX1 CXXC1 DAXX DCP1A DDIT3 DDX11 DDX20 DDX21 DDX5 DEK DICER1 DMC1 DNMT1 DNMT3A DNMT3B DPF2 DUX4 DYRK1A E2F1 E2F4 E2F6 E2F7 E2F8 E4F1 EBF1 EBF3 EBNA1BP2 EED EGFR EGR1 EGR2 EHF EHMT2 ELF1 ELF3 ELF4 ELF5 ELK1 ELK4 ELL2 EMSY EOMES EP300 EP400 EPAS1 EPC1 ERCC6 ERF ERG ESCO2 ESR1 ESR2 ESRRA ETS1 ETS2 ETV1 ETV4 ETV5 ETV6 EWSR1 EZH2 FANCD2 FEZF1 FGFR1 FIP1L1 FLI1 FOS FOSL1 FOSL2 FOXA1 FOXA2 FOXE1 FOXH1 FOXJ2 FOXK1 FOXK2 FOXM1 FOXN3 FOXO1 FOXO3 FOXP1 FOXP2 FOXP3 FUS FXR1 GABPA GABPB1 GATA1 GATA2 GATA3 GATA4 GATA6 GATAD1 GATAD2A GATAD2B GFI1 GFI1B GLI2 GLI4 GLIS1 GLIS2 GLIS3 GMEB1 GMEB2 GREB1 GRHL2 GRHL3 GTF2F1 GTF3C2 GTF3C5 H1-6 H2AZ1 HAND1 HAND2 HBP1 HBZ HCFC1 HDAC1 HDAC2 HDAC3 HDAC6 HDAC8 HDGF HDGFL3 HES1 HES2 HEXIM1 HEY1 HHEX HIC1 HIF1A HINFP HIRA HJURP HMBOX1 HMCES HMG20A HMGA1 HMGA2 HMGB1 HMGB2 HNF1A HNF1B HNF4A HNF4G HNRNPH1 HNRNPK HNRNPL HNRNPLL HNRNPUL1 HOXA9 HOXB13 HOXC11 HOXC5 HSD17B8 HSF1 HSF2 ID3 IKZF1 IKZF2 ILF3 INO80 INSR INTS11 INTS12 INTS13 IRF1 IRF2 IRF3 IRF4 IRF5 IRF9 ISL1 IVNS1ABP JARID2 JDP2 JMJD6 JUN JUNB JUND KAT2A KAT2B KAT5 KAT7 KAT8 KDM1A KDM2B KDM3A KDM3B KDM4B KDM4C KDM5A KDM5B KDM5C KDM5D KDM6A KDM6B KDM7A KLF1 KLF10 KLF11 KLF13 KLF15 KLF16 KLF3 KLF4 KLF5 KLF6 KLF7 KLF9 KMT2A KMT2B KMT2C KMT2D L3MBTL2 LAMTOR5 LEF1 LEO1 LHX2 LHX9 LMNA LMNB1 LMNB2 LMTK3 LYL1 MAF MAFB MAFF MAFG MAFK MAML1 MAP1LC3B MAP2K1 MAPK14 MAPK3 MAX MAZ MBD1 MBD2 MBD3 MBD4 MBL2 MCM2 MCM3 MCM5 MCM7 MDM2 ME1 ME3 MECOM MECP2 MED12 MEF2A MEF2B MEF2C MEF2D MEIS1 MEIS2 MEN1 METTL14 METTL3 MITF MIXL1 MLLT1 MLLT3 MLXIP MNT MORC2 MPHOSPH8 MTA1 MTA2 MTA3 MTHFD1 MTOR MUC22 MXD3 MXI1 MYB MYBL2 MYC MYCN MYH11 MYNN MYOD1 MZF1 NAB2 NANOG NBN NCAPH2 NCOA1 NCOA2 NCOA3 NCOA4 NCOR1 NCOR2 NELFA NELFE NEUROD1 NEUROG2 NFATC1 NFATC3 NFE2 NFE2L1 NFE2L2 NFIA NFIB NFIC NFIL3 NFKB1 NFKB2 NFRKB NFXL1 NFYA NFYB NFYC NIPBL NKX2-1 NKX2-5 NKX3-1 NME2 NONO NOTCH1 NOTCH3 NPAT NR1H2 NR1H3 NR1H4 NR2C1 NR2C2 NR2F1 NR2F2 NR2F6 NR3C1 NR4A1 NR5A1 NR5A2 NRF1 NSD2 NUP98 OGG1 ONECUT2 OSR2 OTX2 OVOL2 PADI2 PARP1 PATZ1 PAX5 PAX6 PAX8 PBX1 PBX2 PBX3 PBXIP1 PCBP1 PCBP2 PCF11 PCGF2 PDX1 PEX2 PGR PHB2 PHF2 PHF8 PHOX2B PIAS1 PIAS4 PITX1 PKNOX1 PLAG1 PML POU2F1 POU2F2 POU3F2 POU5F1 PPARD PPARG PRDM1 PRDM10 PRDM11 PRDM14 PRDM5 PRDM6 PRDM9 PRKCQ PRKDC PRMT1 PROX1 PRPF4 PTBP1 PTEN PYGO2 RAD21 RAD51 RAG1 RARA RARB RARG RB1 RBAK RBBP5 RBFOX2 RBL2 RBM22 RBM39 RBPJ RCOR1 RELA RELB REST RFX1 RFX2 RFX5 RING1 RLF RNF2 RNGTT RPA2 RUNX1 RUNX1T1 RUNX2 RXRA RYBP SALL4 SAP30 SATB1 SCML2 SCRT1 SETBP1 SETD7 SETDB1 SETX SFMBT1 SFPQ SIGMAR1 SIN3A SIN3B SIRT1 SIRT3 SIRT6 SIX1 SIX2 SIX5 SKI SKIL SKP2 SMAD1 SMAD2 SMAD3 SMAD4 SMAD5 SMARCA2 SMARCA4 SMARCA5 SMARCB1 SMARCC1 SMARCC2 SMARCE1 SMC1A SMC3 SMN1 SNAI1 SNAI2 SNAPC4 SNIP1 SNRNP70 SON SOX13 SOX17 SOX2 SOX4 SOX6 SOX9 SP1 SP140 SP2 SP3 SP4 SP5 SPDEF SPI1 SPIB SQSTM1 SRC SREBF1 SREBF2 SRF SRSF9 SS18 SSRP1 STAG1 STAG2 STAT1 STAT2 STAT3 STAT4 STAT5A STAT5B STAT6 SUMO1 SUMO2 SUPT16H SUPT20H SUPT5H SUZ12 TAF1 TAF15 TAF7 TAL1 TARDBP TASOR TBL1XR1 TBP TBPL1 TBX1 TBX2 TBX21 TBX3 TBX5 TBXT TCF12 TCF3 TCF4 TCF7 TCF7L1 TCF7L2 TEAD1 TEAD2 TEAD4 TERT TET2 TET3 TFAM TFAP2A TFAP2C TFAP4 TFCP2 TFDP1 TFE3 TFEB THAP11 TLE3 TLX1 TOP1 TP53 TP53BP1 TP63 TP73 TRIM22 TRIM24 TRIM25 TRIM28 TRPS1 TSC22D4 TSHZ1 TUBG1 TWIST1 U2AF1 U2AF2 UBE2I UBTF USF1 USF2 USP7 VDR VEZF1 WDHD1 WDR5 WT1 XBP1 XRCC4 XRCC5 XRN2 YAP1 YBX1 YBX3 YY1 YY2 ZBED1 ZBTB1 ZBTB11 ZBTB12 ZBTB16 ZBTB17 ZBTB2 ZBTB24 ZBTB26 ZBTB33 ZBTB40 ZBTB44 ZBTB48 ZBTB5 ZBTB6 ZBTB7A ZBTB7B ZBTB8A ZC3H11A ZEB1 ZEB2 ZFHX3 ZFP36 ZFP36L1 ZFP42 ZFP64 ZFX ZHX1 ZHX2 ZIC2 ZKSCAN1 ZKSCAN8 ZMIZ1 ZMYM3 ZMYND8 ZNF121 ZNF140 ZNF143 ZNF146 ZNF148 ZNF175 ZNF18 ZNF184 ZNF207 ZNF214 ZNF217 ZNF224 ZNF24 ZNF250 ZNF263 ZNF266 ZNF274 ZNF280A ZNF280D ZNF281 ZNF282 ZNF3 ZNF316 ZNF318 ZNF324 ZNF331 ZNF335 ZNF34 ZNF341 ZNF350 ZNF366 ZNF37A ZNF384 ZNF394 ZNF407 ZNF410 ZNF449 ZNF48 ZNF486 ZNF512B ZNF513 ZNF547 ZNF549 ZNF574 ZNF580 ZNF592 ZNF596 ZNF639 ZNF644 ZNF680 ZNF687 ZNF701 ZNF711 ZNF740 ZNF75A ZNF76 ZNF768 ZNF770 ZNF792 ZNF8 ZNF83 ZNF830 ZSCAN16 ZSCAN2 ZSCAN29 ZSCAN5A ZSCAN5B

Column: 13059_2024_3172_MOESM1_ESM.xlsx-Table_S11-Table_S11_GSEA_NES_validation_cohort_genes_ranked_and_weighted_by_fold_change_promotor_defined_as_-_1kb_from_transcription_start_site_JARID2_only; 13059_2024_3172_MOESM1_ESM.xlsx-Table_S12-Table_S12_GSEA_FDR_validation_cohort_genes_ranked_and_weighted_by_fold_change_promotor_defined_as_-_1kb_from_transcription_start_site_JARID2_only
Genes (639): EOMES EP300 EP400 EPAS1 EPC1 ERCC6 ERF ERG ESCO2 ESR1 ESR2 ESRRA ETS1 ETS2 ETV1 ETV4 ETV5 ETV6 EWSR1 EZH2 FANCD2 FEZF1 FGFR1 FIP1L1 FLI1 FOS FOSL1 FOSL2 FOXA1 FOXA2 FOXE1 FOXH1 FOXJ2 FOXK1 FOXK2 FOXM1 FOXN3 FOXO1 FOXO3 FOXP1 FOXP2 FOXP3 FUS FXR1 GABPA GABPB1 GATA1 GATA2 GATA3 GATA4 GATA6 GATAD1 GATAD2A GATAD2B GFI1 GFI1B GLI2 GLI4 GLIS1 GLIS2 GLIS3 GMEB1 GMEB2 GREB1 GRHL2 GRHL3 GTF2F1 GTF3C2 GTF3C5 H1-6 H2AZ1 HAND1 HAND2 HBP1 HBZ HCFC1 HDAC1 HDAC2 HDAC3 HDAC6 HDAC8 HDGF HDGFL3 HES1 HES2 HEXIM1 HEY1 HHEX HIC1 HIF1A HINFP HIRA HJURP HMBOX1 HMCES HMG20A HMGA1 HMGA2 HMGB1 HMGB2 HNF1A HNF1B HNF4A HNF4G HNRNPH1 HNRNPK HNRNPL HNRNPLL HNRNPUL1 HOXA9 HOXB13 HOXC11 HOXC5 HSD17B8 HSF1 HSF2 ID3 IKZF1 IKZF2 ILF3 INO80 INSR INTS11 INTS12 INTS13 IRF1 IRF2 IRF3 IRF4 IRF5 IRF9 ISL1 IVNS1ABP JARID2 JDP2 JMJD6 JUN JUNB JUND KAT2A KAT2B KAT5 KAT7 KAT8 KDM1A KDM2B KDM3A KDM3B KDM4B KDM4C KDM5A KDM5B KDM5C KDM5D KDM6A KDM6B KDM7A KLF1 KLF10 KLF11 KLF13 KLF15 KLF16 KLF3 KLF4 KLF5 KLF6 KLF7 KLF9 KMT2A KMT2B KMT2C KMT2D L3MBTL2 LAMTOR5 LEF1 LEO1 LHX2 LHX9 LMNA LMNB1 LMNB2 LMTK3 LYL1 MAF MAFB MAFF MAFG MAFK MAML1 MAP1LC3B MAP2K1 MAPK14 MAPK3 MAX MAZ MBD1 MBD2 MBD3 MBD4 MBL2 MCM2 MCM3 MCM5 MCM7 MDM2 ME1 ME3 MECOM MECP2 MED12 MEF2A MEF2B MEF2C MEF2D MEIS1 MEIS2 MEN1 METTL14 METTL3 MITF MIXL1 MLLT1 MLLT3 MLXIP MNT MORC2 MPHOSPH8 MTA1 MTA2 MTA3 MTHFD1 MTOR MUC22 MXD3 MXI1 MYB MYBL2 MYC MYCN MYH11 MYNN MYOD1 MZF1 NAB2 NANOG NBN NCAPH2 NCOA1 NCOA2 NCOA3 NCOA4 NCOR1 NCOR2 NELFA NELFE NEUROD1 NEUROG2 NFATC1 NFATC3 NFE2 NFE2L1 NFE2L2 NFIA NFIB NFIC NFIL3 NFKB1 NFKB2 NFRKB NFXL1 NFYA NFYB NFYC NIPBL NKX2-1 NKX2-5 NKX3-1 NME2 NONO NOTCH1 NOTCH3 NPAT NR1H2 NR1H3 NR1H4 NR2C1 NR2C2 NR2F1 NR2F2 NR2F6 NR3C1 NR4A1 NR5A1 NR5A2 NRF1 NSD2 NUP98 OGG1 ONECUT2 OSR2 OTX2 OVOL2 PADI2 PARP1 PATZ1 PAX5 PAX6 PAX8 PBX1 PBX2 PBX3 PBXIP1 PCBP1 PCBP2 PCF11 PCGF2 PDX1 PEX2 PGR PHB2 PHF2 PHF8 PHOX2B PIAS1 PIAS4 PITX1 PKNOX1 PLAG1 PML POU2F1 POU2F2 POU3F2 POU5F1 PPARD PPARG PRDM1 PRDM10 PRDM11 PRDM14 PRDM5 PRDM6 PRDM9 PRKCQ PRKDC PRMT1 PROX1 PRPF4 PTBP1 PTEN PYGO2 RAD21 RAD51 RAG1 RARA RARB RARG RB1 RBAK RBBP5 RBFOX2 RBL2 RBM22 RBM39 RBPJ RCOR1 RELA RELB REST RFX1 RFX2 RFX5 RING1 RLF RNF2 RNGTT RPA2 RUNX1 RUNX1T1 RUNX2 RXRA RYBP SALL4 SAP30 SATB1 SCML2 SCRT1 SETBP1 SETD7 SETDB1 SETX SFMBT1 SFPQ SIGMAR1 SIN3A SIN3B SIRT1 SIRT3 SIRT6 SIX1 SIX2 SIX5 SKI SKIL SKP2 SMAD1 SMAD2 SMAD3 SMAD4 SMAD5 SMARCA2 SMARCA4 SMARCA5 SMARCB1 SMARCC1 SMARCC2 SMARCE1 SMC1A SMC3 SMN1 SNAI1 SNAI2 SNAPC4 SNIP1 SNRNP70 SON SOX13 SOX17 SOX2 SOX4 SOX6 SOX9 SP1 SP140 SP2 SP3 SP4 SP5 SPDEF SPI1 SPIB SQSTM1 SRC SREBF1 SREBF2 SRF SRSF9 SS18 SSRP1 STAG1 STAG2 STAT1 STAT2 STAT3 STAT4 STAT5A STAT5B STAT6 SUMO1 SUMO2 SUPT16H SUPT20H SUPT5H SUZ12 TAF1 TAF15 TAF7 TAL1 TARDBP TASOR TBL1XR1 TBP TBPL1 TBX1 TBX2 TBX21 TBX3 TBX5 TBXT TCF12 TCF3 TCF4 TCF7 TCF7L1 TCF7L2 TEAD1 TEAD2 TEAD4 TERT TET2 TET3 TFAM TFAP2A TFAP2C TFAP4 TFCP2 TFDP1 TFE3 TFEB THAP11 TLE3 TLX1 TOP1 TP53 TP53BP1 TP63 TP73 TRIM22 TRIM24 TRIM25 TRIM28 TRPS1 TSC22D4 TSHZ1 TUBG1 TWIST1 U2AF1 U2AF2 UBE2I UBTF USF1 USF2 USP7 VDR VEZF1 WDHD1 WDR5 WT1 XBP1 XRCC4 XRCC5 XRN2 YAP1 YBX1 YBX3 YY1 YY2 ZBED1 ZBTB1 ZBTB11 ZBTB12 ZBTB16 ZBTB17 ZBTB2 ZBTB24 ZBTB26 ZBTB33 ZBTB40 ZBTB44 ZBTB48 ZBTB5 ZBTB6 ZBTB7A ZBTB7B ZBTB8A ZC3H11A ZEB1 ZEB2 ZFHX3 ZFP36 ZFP36L1 ZFP42 ZFP64 ZFX ZHX1 ZHX2 ZIC2 ZKSCAN1 ZKSCAN8 ZMIZ1 ZMYM3 ZMYND8 ZNF121 ZNF140 ZNF143 ZNF146 ZNF148 ZNF175 ZNF18 ZNF184 ZNF207 ZNF214 ZNF217 ZNF224 ZNF24 ZNF250 ZNF263 ZNF266 ZNF274 ZNF280A ZNF280D ZNF281 ZNF282 ZNF3 ZNF316 ZNF318 ZNF324 ZNF331 ZNF335 ZNF34 ZNF341 ZNF350 ZNF366 ZNF37A ZNF384 ZNF394 ZNF407 ZNF410 ZNF449 ZNF48 ZNF486 ZNF512B ZNF513 ZNF547 ZNF549 ZNF574 ZNF580 ZNF592 ZNF596 ZNF639 ZNF644 ZNF680 ZNF687 ZNF701 ZNF711 ZNF740 ZNF75A ZNF76 ZNF768 ZNF770 ZNF792 ZNF8 ZNF83 ZNF830 ZSCAN16 ZSCAN2 ZSCAN29 ZSCAN5A ZSCAN5B

Column: 13059_2024_3172_MOESM1_ESM.xlsx-Table_S19-Table_S19_Genes_that_are_in_the_JARID2_GSEA_leading_edge_in_50_LE50_and_70_LE70_of_patients_in_the_Discovery_and_Validation_cohorts
Genes (406): ABHD12B ACP7 ACTL6B ACVR1C ADAMTS16 ADAMTS19 ADAMTS8 ADARB2 ADCY1 ADCY5 ADGRA1 ADRA1A ADRA1B AFF2 AIFM3 AJAP1 AK5 ALDH1A3 ALKAL2 AMER2 AMER3 AMPH ANKRD18A ANKS1B ANO4 ANXA3 ARHGAP36 ARHGDIG ASIC2 ATCAY ATP2B3 ATP8A2 B3GAT2 B3GNT4 BASP1 BDNF BSN C11orf87 C1QL2 C1QL3 CA10 CA4 CABP1 CACNA1E CACNA2D3 CALN1 CALY CBLN1 CBLN2 CCDC85A CCK CCSER1 CDH20 CDH22 CDH7 CDH8 CDK5R2 CDS1 CELF4 CELF5 CES4A CFAP276 CHD5 CHGB CHST8 CLEC2L CLUL1 CLVS2 CNNM1 CNTN4 CNTNAP2 CPAMD8 CPEB1 CPLX1 CPNE7 CPXM2 CREG2 CRHBP CRLF1 CRTAC1 CSMD3 CUX2 CYP11A1 CYP4X1 CYS1 DAAM2 DAB1 DDN DEGS2 DLGAP3 DLX6 DMRT2 DNAJC6 DOK6 DSCAML1 DYNC1I1 ECRG4 EDN3 EFHD1 ELAVL2 ELFN2 EMX1 ENTPD2 ENTPD3 EPHA10 EPHA6 FAM107A FAM110C FBXL16 FGF13 FGF9 FRMPD4 FRRS1L FSTL4 FUT9 GABBR2 GABRA2 GABRA4 GABRA5 GABRB1 GABRB2 GABRD GABRG3 GAD2 GALNT13 GALNT17 GALNT9 GALNTL6 GDA GFRA2 GIPR GJB6 GLDN GNAL GPC5 GPR12 GPR143 GPR27 GPR62 GPR68 GREB1L GRIN1 GRIN2A GRIN2B GRM2 GRM3 GRM5 GRM7 HAPLN2 HHIP HLF HOXD1 HPCA HPCAL4 HS3ST2 HS3ST4 HS3ST5 HS6ST3 HTR4 ICAM5 IL12RB2 IL20RA IQSEC3 ISLR2 JPH3 JPH4 KANK4 KCNA1 KCNA4 KCNA5 KCNAB1 KCNB1 KCNC2 KCNH1 KCNH3 KCNH5 KCNH8 KCNIP4 KCNJ10 KCNJ3 KCNJ4 KCNK12 KCNK2 KCNK4 KCNK9 KCNN1 KCNQ5 KCNS1 KCNS2 KCNV1 KCTD16 KCTD8 KIF19 KIRREL3 KLHL35 KY LGI3 LGR6 LMO3 LRFN2 LRFN5 LRP2 LRRC10B LRRC3B LRRC7 LRRTM1 LUZP2 MACROD2 MAL MAL2 MAP7D2 MATK MBP MCF2 MCF2L2 MDGA2 METTL24 MKX MMD2 MPPED1 MRAP2 MTURN MTUS2 MYL3 MYRF NALCN NALF1 NDST3 NECAB1 NEFH NEFL NEFM NELL1 NETO1 NEURL1 NEUROD2 NGEF NINJ2 NIPAL4 NKAIN1 NKAIN2 NKX6-2 NOS1 NPM2 NPPC NPTX1 NPTX2 NPY NPY1R NPY2R NPY5R NR0B1 NRG3 NRGN NSG1 NT5C1A NTSR2 NXPH2 OLFM1 OLIG1 OPCML P2RY2 PCDH11X PCDH7 PCLO PCP4L1 PCSK2 PCSK6 PDE1B PDE2A PENK PEX5L PGAP4 PHACTR3 PHF24 PHYHIPL PLCL1 PLCXD3 PLEKHB1 PLLP PNMT POPDC3 PPFIA2 PPP1R1B PPP2R2C PRCD PRDM8 PRKCB PRKCG PRKG2 PRMT8 PRR18 PSD PTPN5 PTPRR PTPRT RAB11FIP4 RAB33A RALYL RASGRF1 RASL10A RBFOX1 RBP4 RBP7 RELN REPS2 RGS20 RGS7BP RIMS1 RIPPLY2 RPRML RSPO2 RTN1 RTN4RL1 RUNDC3B RXRG S1PR5 SCRT1 SFTPC SH3GL2 SHISA2 SHISA6 SHISA7 SIDT1 SLC12A5 SLC17A7 SLC1A6 SLC24A4 SLC30A3 SLC32A1 SLC35F3 SLC60A1 SLC6A1 SLC6A17 SLC6A20 SLC6A7 SLC7A10 SLC7A14 SLC8A3 SLITRK1 SLITRK4 SMIM43 SNAP25 SNAP91 SNCB SORCS1 SOWAHA SOX1 SPAG6 SPHKAP SPOCK1 SPOCK3 SPTB SPX SST SSTR2 STMN2 STXBP5L STXBP6 SV2B SV2C SVOP SYN2 SYNPR SYT1 SYT13 SYT16 SYT9 TAC1 TACR1 TBR1 TGFBR3L TLCD4 TMEFF2 TMEM130 TMEM132C TMEM151A TMEM151B TMEM229A TMEM235 TMEM271 TPD52L1 TPPP TRHDE TRPM6 TSPAN8 TUBA8 TUNAR UBE2QL1 UNC5A VAX1 VIPR1 VSNL1 VSTM2A VSTM2B VWA5B2 VWC2 WIF1 WNT10B WNT7B WSCD2 XKR4 ZCCHC12 ZDHHC22 ZNF385B ZNF536

Column: 13059_2024_3172_MOESM1_ESM.xlsx-Table_S19-Unnamed_2
Genes (79): ACVR1C ADARB2 AK5 ATP2B3 ATP8A2 C1QL3 CALN1 CALY CCK CLEC2L CNTNAP2 CREG2 CUX2 EMX1 EPHA6 FRMPD4 FRRS1L GABRA2 GABRA5 GABRB2 GAD2 GALNTL6 GDA GPR62 GRIN1 GRM5 GRM7 HPCA HPCAL4 HS3ST2 HS3ST4 KCNA4 KCNC2 KCNJ3 KCNS2 LGI3 LRFN2 LRFN5 LRRC7 MAL2 MPPED1 NECAB1 NEUROD2 NPY NTSR2 PCP4L1 PCSK2 POPDC3 PPP2R2C PRMT8 RBFOX1 RBP4 RSPO2 SLC17A7 SLC30A3 SLC32A1 SLC35F3 SLC6A17 SLC7A14 SLITRK4 SNCB SPOCK3 SPX SST STXBP6 SV2B SVOP SYN2 SYNPR SYT1 SYT13 SYT9 TMEM130 TMEM151A TMEM151B TMEM229A TUNAR VSTM2B WSCD2

Column: 13059_2024_3172_MOESM1_ESM.xlsx-Table_S19-Unnamed_4
Genes (437): ABCG4 ACTC1 ACVR1C ADAM11 ADAMTS19 ADAMTS8 ADARB2 ADCY1 ADRA1B ADRB1 AGAP2 AIFM3 AJAP1 AK5 AKAIN1 ALDH1A3 AMER3 AMPH ANKRD30B ANKS1B ANXA3 ARHGAP36 ARHGDIG ASIC2 ATP8A2 B3GNT4 BASP1 BHLHE22 BMP8A BSN C11orf87 C1QL2 C1QL3 C1QTNF4 C1orf115 C3orf80 C7orf57 CA10 CA4 CA7 CABP1 CABP7 CACNA1C CACNA2D3 CACNG2 CALB2 CALN1 CALY CAMK2B CBFA2T3 CBLN1 CBLN2 CBLN4 CCDC177 CCDC85A CCK CCKBR CCNA1 CD8A CDH22 CDH7 CDH8 CDK5R2 CELF4 CELF5 CES4A CFAP276 CFAP73 CHD5 CHGB CHODL CHRNA3 CHRNA4 CLEC2L CLIC5 CLUL1 CLVS2 CNNM1 CNTN1 CNTN4 CNTNAP2 CORO6 CPLX1 CPNE7 CREG2 CRHBP CRYM CUX2 CXCL14 CYP26B1 CYP4X1 CYP7B1 DDN DDX25 DEGS2 DKK2 DLGAP1 DLGAP2 DLGAP3 DLX1 DLX5 DLX6 DMTN DNM3 DOK6 DPYS DRD1 DYNC1I1 EDN3 EFNA5 EIF4E1B ELAPOR2 ELAVL2 ELOVL7 EMX1 EMX2 ENC1 ENTPD3 ENTREP1 EOMES EPB41L3 EPHA6 EPHA7 ERICH3 EXPH5 EYA1 FAM171B FBXL16 FGF13 FGF9 FGFR3 FNDC10 FNDC5 FRMPD4 FRRS1L FSTL4 GABBR2 GABRA2 GABRA4 GABRA5 GABRB2 GABRD GABRG3 GAD2 GALNT17 GALNTL6 GAS2 GDA GDF10 GFRA2 GIPC2 GJB6 GMNC GNAL GNG8 GPC5 GPR143 GPR27 GPR62 GPR83 GREM1 GREM2 GRIN1 GRIN2A GRIN2B GRIN2C GRM2 GRM3 GRM4 GRM5 GRM7 GRP GUCY1B1 HAS1 HOXD1 HPCA HPCAL4 HS3ST2 HS3ST4 HS3ST5 HS6ST3 HTR1A ICAM5 IGF2 IL20RA IL7 IMPG1 INHBA JPH3 JPH4 KCNA1 KCNA3 KCNA4 KCNA5 KCNA6 KCNAB1 KCNB1 KCNC2 KCNH3 KCNH5 KCNIP4 KCNJ3 KCNJ4 KCNK12 KCNK2 KCNK4 KCNK9 KCNN1 KCNQ3 KCNQ5 KCNS1 KCNS2 KCNV1 KCTD16 KLHL35 LGI3 LHX6 LMO3 LRFN2 LRFN5 LRP2 LRRC7 LRRTM1 LTBP1 LY6H LYPD6B MAL MAL2 MAP7D2 MARCHF11 MATK MBP MCF2 MCHR2 MEDAG MICAL2 MKX MMEL1 MPPED1 MRAP2 MSC MTUS2 MX1 NALF1 NDST3 NECAB1 NEFH NEFM NETO1 NEURL1 NEUROD2 NEXMIF NGB NGEF NKAIN1 NKAIN2 NKX6-2 NOS1 NPAS4 NPM2 NPPC NPTX1 NPTX2 NPY NPY1R NPY2R NPY5R NR0B1 NRG1 NRG3 NRGN NTN4 NTRK2 NTSR2 NXPH2 OLFM1 OPRK1 P2RX5 PANX2 PCDH11X PCDH7 PCLO PCP4L1 PCSK2 PCSK6 PENK PEX5L PGAP4 PHACTR3 PHF24 PITPNM3 PLCL1 PLCXD3 POPDC3 PPFIA2 PPP1R1B PPP2R2C PRCD PRDM8 PRKCB PRKCG PRKG2 PRMT8 PRRT4 PRRX2 PSD PTGFR PTPN5 PTPRR PTPRT PVALB RAB6C RAB6D RALYL RAPGEF4 RASGEF1A RASGRF1 RBFOX1 RBP4 RELN RESP18 RFPL2 RGS20 RGS7BP RIMS1 RIPPLY2 RNF128 RORB RSAD2 RSPO2 RSPO3 RSPO4 RTBDN RTN4RL1 RUNDC3B SCN4B SCRT1 SERTM1 SFTPD SH3GL2 SHISA2 SLC12A5 SLC17A7 SLC1A2 SLC27A2 SLC30A3 SLC32A1 SLC35F3 SLC4A10 SLC4A11 SLC60A1 SLC6A17 SLC6A7 SLC7A10 SLC7A14 SLC7A2 SLC7A4 SLIT2 SLITRK1 SMIM43 SNAP25 SNAP91 SNCB SORCS1 SORCS3 SOWAHA SPEF2 SPHKAP SPOCK3 SPTBN2 SPX SST SSTR1 SSTR2 ST6GAL2 ST6GALNAC5 ST8SIA6 STEAP2 STMN2 STOX1 STXBP5L STXBP6 SUSD5 SV2B SV2C SVOP SYNPR SYT1 SYT12 SYT13 SYT14 SYT16 SYT2 SYT9 TAC1 TAFA2 TAFA4 TAMALIN TBR1 TENM3 TFAP2C TGFBR3L TLL1 TLX2 TMCC2 TMEFF2 TMEM132C TMEM151A TMEM151B TMEM171 TMEM229A TMEM233 TMEM235 TPD52L1 TPPP TRH TRHDE TRIM17 TRPC5 TUBA8 UBE2QL1 UNC5C VAX1 VSNL1 VSTM2A VSTM2B WIF1 WNT10B WNT2 WNT4 WNT7B WSCD2 YPEL4 ZCCHC12 ZNF365 ZNF385B ZNF804A

Column: 13059_2024_3172_MOESM1_ESM.xlsx-Table_S19-Unnamed_6
Genes (87): AK5 AMER3 ASIC2 ATP8A2 BHLHE22 C11orf87 CACNA2D3 CALN1 CBLN1 CBLN2 CCDC177 CCDC85A CCK CCKBR CD8A CDH22 CDH7 CELF4 CHD5 CHGB CNNM1 CUX2 DLGAP2 DRD1 ELAVL2 EMX1 EPHA6 ERICH3 FGF9 FRMPD4 GABRA2 GABRA5 GABRB2 GABRG3 GALNT17 GDA GJB6 GMNC GPC5 GRIN1 GRM5 GRM7 HPCA HS6ST3 KCNA4 KCNC2 KCNH5 KCNJ3 KCNK2 KCNS1 KCNS2 LRRC7 MAL2 MAP7D2 MCHR2 MKX NDST3 NEFM NPY5R OLFM1 PCDH11X PCLO PLCXD3 PTGFR PTPN5 PVALB RAB6C RSPO2 RSPO3 RTBDN SLC17A7 SLC30A3 SLC35F3 SLC6A17 SMIM43 SPX SV2B SYNPR SYT1 SYT13 TBR1 TRPC5 VSNL1 VSTM2A WIF1 WNT10B WSCD2
